Paper: PMC4510465
Gene lists read by software from the paper's tables and supplementary files (Rummagene). Names were converted to human gene symbols, whatever the organism studied; row order is not kept.

Column: mmc2.xlsx-table2-Unnamed_1
Caption: Supplementary material
Genes (1254): CRYAB, ANP32B, PPP2R1A, TUBB2A, KRT74, GAS2, UBE2V2, A2M, GPRC5A, KHSRP, ALDH9A1, RPS27A, NCKAP1, COL21A1, AQP1, ANXA5, NCALD, HSPB1, KBTBD3, DPY30, PABPC3, UQCRC1, CROCC, CNGA1, PPP1CC, PHB1, DBN1, MACROH2A1, ARF4, DHX15, RDX, EEF1D, SNAP91, RAB2A, TALDO1, GLUD1, MAP4, BCAM, VCL, ACSM2B, IDH1, DDX17, HLA-DRB3, HLA-DRB1, SETSIP, GOT1, RAB4B, SUB1, CRYL1, DARS1, HFE, LRP4, COL4A5, AP3D1, GNAI1, GIGYF1, VCAN, GANAB, CR1L, HSPA12A, PDHB, MSN, GNA11, CENPE, CASP3, MYH9, VWF, GOT2, PGM2, PARVB, YWHAZ, GOLGA6L6, F13A1, TPD52, CKAP4, TUBB, RPL3L, CLIC6, PSMD12, KRT71, AGRN, DECR1, MAPK9, TPI1, MYL12B, PURA, RAB8A, TAGLN3, RAB14, C6, H1-4, ATP5MK, CBX3, GSTP1, KRT14, PDLIM5, AKAP9, MYADM, HSPA1A, UQCRB, TRPC4, LMNA, COTL1, RPLP1, PSMA2, RPL27, ENO3, IDH3A, COPG1, OLFML1, BKGD, IQGAP1, RPN1, ATP5PB, PSMA8, RAP1A, CAB39L, GNAL, UBE2V1, MYO1G, NEBL, GNB1, MAPK11, FLNC, NACA, GLO1, SERPINB9, PPP2CB, SSB, GSTM5, ITGA3, RBMXL1, LYZ, PDLIM7, CORO2B, RBM3, SEPTIN1, ERP29, FN1, U2AF2, RPS3, PCMT1, ANKRD26, PLA2R1, ANXA1, DNPH1, ILKAP, PCBP2, LIG4, MAPK1, EZR, SERPINB8, RAB30, EIF4A3, CRYM, TPM4, DCN, PCK2, RPL11, CYB5R3, DYNLL1, RPL13, LIMS1, ADD1, MED17, SNRPD3, DSTN, ARF1, ARPC4, ADD3, H2AC14, CSE1L, SERPINB1, RAB33B, ARHGDIB, PRELP, ACP1, KRT8, TUBB1, SLC25A5, GAPDH, ANXA6, CALB1, AMPD3, SEPTIN7, FBN1, ESD, EVA1B, H2BC17, CLIC5, PRKACB, DBNL, PRKAR2B, XPO1, ARPC3, ARRB1, GBF1, CCT4, MYLK, CYFIP2, RAC1, ACTN2, TNS2, CLU, SLC25A4, MYO1D, S100A11, FERMT3, SFPQ, POTEI, RAB12, CRIP2, SRSF10, MYH11, C8G, RPS9, ZFHX3, CPNE1, PRDM10, H2BC18, MIF, SAMHD1, ELAVL1, RPN2, TCP1, HNRNPAB, NID2, RPL18, RECQL, ALOX15, EIF3F, FLNA, ACTN4, SERPIND1, ALDH4A1, QDPR, TUBA1C, TRIM50, TXN, EEF1A2, SNTB2, PAWR, TINAGL1, HADHA, IQGAP2, A1BG, PTBP1, RPS26, TRIM23, BANF1, MYH14, FXYD2, SNX1, DDTL, EMILIN1, RAB21, AHSG, GNA12, TIMM13, HSP90AB1, FERMT1, TNXB, GPX3, NTNG1, PRKCA, PTGDS, MVP, PTPRB, RAB3B, HSPG2, CPNE8, CAB39, RAB1B, DDT, MDH1, CLIC1, HBG2, NEFH, RPS14, CCL19, TMEM132C, C4B, DUSP3, FTO, GNAI2, TPM2, GSN, TAGLN, SPTB, NDRG1, TEAD4, H2AC21, COL4A6, CREB3L4, CA1, RALYL, COL3A1, DDOST, ATP5F1A, PYGB, HNRNPU, MAL2, RACK1, NDRG2, TXNDC17, KRT6B, ABHD14B, UBAP2L, RPS18, H2AC20, LAMP2, H2BC3, ZNF185, FGB, LPA, ACTG1, PSME2, CCT3, CPS1, CSRP1, C19orf18, PDLIM1, SNX2, RPL21, SRP14, TGFBI, HPCAL1, RAB6A, PRKCSH, MMRN2, GNG12, ARL6IP5, GOLGA6L1, PLS1, VDAC2, RPRD1B, HNRNPA0, RPS3A, HPX, PGAM1, ATP6V1A, CMAS, NPEPPS, DYNLL2, ANXA11, HNRNPM, PALLD, RBMXL3, RPS28, KDM8, PDLIM2, ATP1A2, RPS24, MYLK2, AP2A2, SLC2A1, CSRP2, H2BC14, RPL9, KRT28, HDGFL3, PKM, HBD, GSTA2, ACY1, TEAD3, ORM1, ARL3, ITIH5, PPP2R1B, CFHR2, RPS15A, ALDOC, MYLK4, MAPK13, FGA, HIBCH, RPS10, FRY, COL6A2, COX5A, DDX1, MYO1F, RAD23B, CLTA, GFAP, CAVIN1, KTN1, H2AX, H2AZ1, RPS7, ACTN1, CAND1, CP, SRSF2, TRIM25, MAPRE1, MGP, LAMA3, NES, RAB2B, POTEE, TMOD3, WDR1, EIF4A2, P4HB, TPM3, ANGPTL6, H1-2, SLK, GNAI3, ORM2, VPS45, RAB11A, NUCLEOLIN, SPTAN1, MRTO4, TUBB3, CNOT12, HLA-C, DAZAP1, KCTD12, CAST, OGDH, HLA-DPB1, PRDX4, MYH10, FBLN1, CAPZB, PKLR, HP1BP3, ALDH2, ACTA1, EEF1G, RPSA, UBA52, ITIH4, MAPK3, PGK1, TARDBP, F9, RRAS, RPLP2, PAFAH1B1, ALDH1A1, HSPA4, HADHB, VASP, CFHR1, ATP5MF, DYSF, TUBAL3, RAB3C, AP2B1, KIF5A, TUBA3C, CTTN, KRT6A, HLA-DRA, SNCA, PGLS, C9, HSDL2, HNRNPA2B1, ITIH3, CA2, EEF1A1, VDAC1, RALA, VTN, ALB, GDI1, CTNND1, RAP1B, RPS4X, ADGRG4, RFTN1, TUBB4A, KRT84, NDUFV1, COL4A4, CAPNS1, CLEC3B, ARHGAP1, CNN3, H1-1, XPNPEP1, CPNE7, GRHPR, GSTO1, S100A8, DPYSL2, UBE2L3, SPP2, HSPA6, EHD2, SOD1, CD151, FKBP1A, COL1A1, LANCL1, CHCHD3, AP1B1, FSCN1, BDH2, ARL8B, RAB10, MYL3, KRT7, RAB13, GPI, SPTA1, RPS2, ILF2, SPTBN2, SYNCRIP, PFN2, PFN1, VPS26A, GNAT3, RPL24, PLPBP, MCOLN3, HSPD1, ZNF793, H3-4, ACTR1A, TPP1, KRT79, YWHAB, ALAD, THY1, AP2A1, ITGB3, RNH1, EPB41L2, HSPA2, ALDH7A1, TNS1, CCT5, SRGAP2, PDIA6, PSMB1, YWHAH, CORO1A, RAB39B, PRKACA, ACLY, PTGES3, ITGB1, PSMB3, TTR, MYO1C, ARPC1B, HLA-DRB5, POTEF, CTSH, SPTBN4, CYCS, BST2, EPPK1, HINT2, LMO7, H2BC13, PPA1, CCT8, HNRNPH2, PARK7, PSMA6, ARHGDIA, PSMA5, PELO, PHB2, PODXL, SLC25A11, OGN, QPRT, CAPZA2, ITGA8, SERPINA3, HLA-G, H2BC12, SORBS2, H3-5, CBR3, GRIN2D, ARCN1, GSTM2, ALDOA, CLIC2, LPP, GSTA5, INPP4B, FAH, SEPTIN8, ALDH1A2, EIF4A1, LAMP1, HNRNPA1, MYO1B, LAMC1, CAPNS2, COQ6, C7, H2AC25, RAB7A, NQO1, LCP1, KRT5, DNASE1L3, PABPC1L, BHMT2, H2AC1, NEFM, NGF, RARS1, ECI1, PSME1, COL6A1, C5, CEBPZ, MME, RAB1A, POTEJ, CS, RPL12, C4BPA, SRSF8, BRMS1, PHRF1, HNRNPL, GMFB, H2AC11, BLVRA, RAB5A, COPB1, LGALS3BP, UBB, CMPK1, C8A, HSPA9, IDH2, PMP2, DDX5, FAM114A1, SHMT1, MORC1, COX7A2, PRKDC, DNAJC9, TNC, PSMB10, TOM1L2, PCBP1, PTPRJ, KRT1, PPP1CA, VDAC3, AGT, SYNE1, ALDOB, ARF3, GNA13, FGG, SLC25A31, H3-3A, POSTN, MTPN, RBMX, COL4A2, RPL14, CCDC93, MYLK3, MDH2, HRG, SERPINI2, TAGLN2, ACADVL, AP1G1, ANPEP, CAMP, DYNC1H1, MYO1A, DDX39A, CPSF1, GSTA3, ILK, PABPC1, INA, MGST3, BST1, SNRPN, TEAD1, HBA1, PPP2CA, YWHAE, TLN2, CORO1B, STAT3, TOLLIP, PECAM1, TRA2B, FLNB, GSTA1, LMNB2, DCTN2, HSPA8, PRPH, KPNB1, CORO1C, ATP5PD, RSU1, CAPG, HNRNPA1L2, MIIP, ZNF674, ANXA2, SLC25A6, CPNE6, IGLL5, CFL2, VWA1, KRT72, DPYSL3, GNB2, RPL3, CRYZ, HBG1, TMPO, SULT1A2, PRDX6, BGN, PNP, YWHAG, MTAP, TNS3, RPL15, AP2S1, NHLRC2, KRT77, RPL22, ENO1, HSP90AA1, KIF5B, PTMS, DNPEP, ANGPTL8, HEBP1, CLIC4, ATP5PF, NHERF1, GNA14, SCRN1, PCYOX1, MYO1E, EHD3, H2BC11, KNG1, SMCR8, CAMK2D, CRB2, TUBB6, EFHD1, CPNE5, GC, RAB5B, HNRNPK, SQOR, MT-CO2, HLA-E, ACTN3, HSD17B10, ACO1, C3, RPL7, GNAT2, MAPK10, H2BC15, H3C15, SELENBP1, KRT9, AK1, APOC3, HP, H4C1, CPNE3, RAB8B, HPCA, GSTM1, DLST, PCBP3, SNRPD1, OSTF1, TLN1, CBX1, OLA1, ZYX, PAFAH1B3, KRT75, HEBP2, XRCC6, H2AJ, SLC4A1, PGD, CR1, SLC44A2, SERPINC1, HTRA1, ENPEP, HSD17B12, GM2A, RPS20, WARS1, GALNT3, RPS16, HNRNPA3, HSP90B1, MACF1, MATR3, PLS3, CAV1, ENO2, LUM, HSPA5, GLOD4, LDHA, SYPL1, RIDA, SULT1A1, ANXA7, ACO2, ARPC2, PTPRO, SH3BGRL3, GNAT1, RAB6B, RPL4, NUP188, CFL1, DAG1, SERPINA1, SFN, NPM1, H1-3, SEPTIN11, FBP1, AOC3, RINL, CSTB, KRT6C, ACTC1, NAPA, BHMT, TUBA4A, LAMB2, VPS35, HYOU1, CTTNBP2NL, RAB35, ARPC5L, ARF6, HNRNPDL, CNN1, HNRNPF, CAPZA1, PARP4, BAZ2A, PIN1, TMEM109, ACAT1, RRAS2, COL7A1, CIRBP, C6orf163, YWHAQ, RALB, APOD, RAN, ATP1A1, ATP5PO, SDHA, ESYT1, GSTM4, GALM, PADI4, HBE1, MPO, COPG2, APPL1, SNX6, NQO2, RAB11B, RPL31, NPNT, CPNE9, FAHD1, PDCD6IP, STK10, S100A4, PRDX5, NID1, AP2M1, OXSR1, PSAP, C1QB, RAB37, HSPA1L, KRT10, AIF1, SEPTIN9, TEAD2, UBA1, GSTM3, ATP6V1G1, EPB41L5, SERPINF1, ECH1, APOE, FTH1, PGAM4, RPL23A, TUFM, APOA4, EHD1, HINT1, SERPING1, NPHS2, PGK2, USP5, APCS, RPLP0, RPL38, DDX39B, KRT26, NDUFB10, TUBA4B, HPRT1, MAP1A, HNRNPH3, CTSD, SRPX, NARS1, SNRPB, BMP15, FHL1, TTC21A, DPT, PPM1F, CYFIP1, RPS25, DPYS, HK1, CALM1, B4GALT5, RPL29, KARS1, HYI, PZP, ADIRF, PEBP1, VAMP3, ACTR1B, RBMXL2, NIBAN2, CPNE2, MTARC2, CNN2, FTL, EHD4, CAPN2, CDC6, TF, TUBA3E, SRSF7, CTSB, ARPC5, PRKCB, TGFB1I1, ACTR3C, PAFAH1B2, SEPTIN6, HLA-B, ACTA2, MOGS, HNRNPC, CGNL1, FABP1, ESCO2, RUVBL1, CPNE4, CCT2, NONO, TUBA8, FHL2, ABAT, ALDH5A1, MAPK14, PEA15, AIF1L, LAMA5, NEFL, RHOC, MAPK8, PSMA7, DDX3Y, PLPP3, H2AC18, RAB15, PABPC1L2A, GNAS, CRMP1, COL14A1, MYL6B, RAB3A, ADH5, HNRNPR, CLTC, TUBB8, TKT, MAP1B, LARP1B, RALY, PDIA3, MYL9, AKR1A1, PRDX1, RAB4A, H2BC5, FBLN5, CAVIN2, PML, PLEC, KIRREL1, EIF3L, HSPE1, RPL6, PRKAR2A, LGALS1, SSR1, S100A6, CNDP2, LMNB1, ARPC1A, AHNAK, RTRAF, FABP4, ALYREF, HLA-DQA2, SUCLG2, GNAO1, PARVA, KIF5C, NHERF2, RPL8, H1-10, SOD2, DHX9, FERMT2, APOB, RAE1, ATP5F1C, PPIA, ATP4A, SRGAP1, SOD3, ACTR2, HMGB1, DLD, PFKM, STOM, SYNPO, PRDX2, H3C1, SRSF3, RAB43, SERPINA4, MYO3B, SERPINH1, CKB, PALS1, RPS17, HBB, ST13, HNRNPH1, GSS, COL18A1, CFHR3, VIM, H2BC1, ATP1B1, AKR1E2, C4A, NT5E, AK3, H1-6, ARF5, RPL23, DBI, SNRPE, SPG11, KCTD8, ASPN, LAMB4, COL15A1, PFKL, VPS26B, MAPK12, CALR, CAP1, RTN4, KRT2, TOP2B, KRT16, GPAA1, PRDX3, H1-0, BLVRB, PSMA4, ACTB, CALD1, COL6A3, PPP1CB, PLG, GSR, MACROH2A2, FLOT1, PSMC6, NT5C3B, PDGFRB, ATP6V1E1, FAT4, NRIP2, ANXA4, COL12A1, LAP3, ACTBL2, DDX3X, MAP3K8, WDR72, RADX, PARD3B, AKR7A2, C8B, ZNF653, ACTR3B, IRGC, HSPA12B, GNB4, LASP1, APOLD1, SLC25A3, AZGP1, PPIB, UBE2N, INF2, SERPINB6, ADH1B, TUBA1A, CFB, MPST, ATP5F1D, GGT5, THRAP3, COL1A2, ASS1, S100A9, RHOB, CALML3, RAB39A, EEF2, RPS23, CFH, RO60, KRT25, RAB5C, COL8A1, MAGI2, COL5A2, SKP1, AKAP12, LAMB1, CDC42, ACSM2A, HAGH, CD34, GLUD2, IFITM3, TTC38, HPGD, TPD52L2, RPL17, ACAA2, COL4A1, RPL7A, RPS8, AEBP1, DHX36, DDN, TJP1, VCP, TPM1, CANX, TRAP1, H2BC26, HNRNPD, TGM2, CAPN1, ADH1A, THBS1, DES, TUBB4B, RBP4, CAT, RHOA, ITGA1, TUBA1B, LDHB, ATP5F1B, NPHS1, COL4A3, GLRX, ICAM1, HNRNPCL1, PLCG2, ISYNA1, ACTR3, MFGE8, H2BC12L, ATP1A3, PGAM2, MFAP4, MYL6, TPPP3, SYNPO2, LDHAL6B, SEPTIN14, APOA1, UBE2NL, TUBB2B, HLA-A, SH3BGRL, SET, AKR7L, GDI2, AMBP, SPTBN1, CCT6A, APOA2, TKFC, ITGAV, CBR1, CLTCL1, PICALM, IFIT5
